Paper: PMC4964410
Source: Rummagene, which extracts columns of genes from supplementary tables. Genes are given as human symbols even where the study used another organism, and not in the table's order.

Column: ijms-17-01034.nxml--Gene_Symbol; ijms-17-01034.nxml--Rank
Caption: to the four algorithms, TUB and EF1a were the least steady across developmental stage (**Table 2**)  Expression stability of the 12 candidate housekeeping genes in B. odoriphaga under various experimental conditionsStandard Value1RPL18ACTbSDHAGAPDHRPS18UBCERPS13RPL28RSP5EF1aTUBRPS15
Genes (9): GAPDH RPS13 RPL18 TUB SDHA RPS18 NEDD4L RPL28 RPS15
